Source: Rummagene, which extracts columns of genes from supplementary tables. Genes are given as human symbols even where the study used another organism, and not in the table's order.

Genes (5): SOD1 PSD CYBB HOXD13 PDC
Column: fonc-13-1123258.nxml--Domain
Caption: various domains are included as test variables into the ROC curve for analysis ( **Table 3**)  The MCID of QLICP-BR (V2.0) determined by ROC curve method under different standards (n A=182, n B=232, n C=156, n D=202)Standard APHDPSDSODSSDCGDSPDTOT

Paper: PMC10083364
